Paper: PMC11359177
Source: Rummagene, which extracts columns of genes from supplementary tables. Genes are given as human symbols even where the study used another organism, and not in the table's order.

Column: pharmaceutics-16-00997.nxml-Table_1-Protein_Group
Genes (14): NDUFS5, MT-ND6, NDUFS6, NDUFB7, NDUFA8, MRPL36, NDUFS1, NDUFB1, MRPL21, MRPL50, NDUFA3, MRPS30, NDUFB5, UQCRC1

Column: pharmaceutics-16-00997.nxml-Table_2-ISM_Protein_in_the_PPI_Network_of_HPO_Protein
Genes (26): PSMC3, MORF4L2, RHOT2, RAD51AP1, EIF4H, SQSTM1, BAK1, FOS, RAN, LIMK1, FBXO5, GINS2, EGLN1, TARBP2, PSEN2, BCL2L2, LMNB2, KDM6B, YWHAQ, BCL9, ACACA, UBE2E3, PSMB4, DAZAP1, FAM111A, AMOTL2
